Paper: PMC13649116
Source: Rummagene, which extracts columns of genes from supplementary tables. Genes are given as human symbols even where the study used another organism, and not in the table's order.

Column: pgen.1012326.s009.xlsx-Sheet1-Unnamed_3
Genes (10): C2, C5, SUPT20H, C3, PLEKHM1, C7, C12orf57, C6, C4A, C9
